Source: Rummagene, which extracts columns of genes from supplementary tables. Genes are given as human symbols even where the study used another organism, and not in the table's order.

Genes (208): MTG1, ENPP2, CYP2J2, DHRS3, IER5L, UVRAG, MR1, ZCCHC13, CYRIA, UNCX, CITED2, PMF1, CUL3, AKR1B10, CAND1, ATG9A, AVPR1A, IL2RG, DTWD1, ATP6V0C, FHDC1, TLE5, TAT, SCARF1, CANT1, HECA, DIO2, HERC4, RASD1, DCK, RNF213, STK10, HSD17B12, SEC31B, KLHL14, OAS3, VPS37D, NELL2, SOX10, LAMA4, PTPRZ1, HSPA5, SYNGR1, CAT, FAM193B, ATRN, BBS12, TCF7, FSHB, RBBP6, IGFBP7, LY6E, CALML4, HYAL3, DDIT4, LPCAT2, TMEM63C, SMAD1, ADAMTS6, AKR1B1, SDC1, ARFGAP1, USP18, DNAJA4, OLFM1, MAP3K7, TMEM43, ZNFX1, STAU2, HES6, CYLD, SLC35B4, ATP6V0E1, HEBP1, NPDC1, C2CD4B, POF1B, ADCY2, HBE1, HLA-A, ANKRD27, ARHGAP21, ZNF219, CLDN10, B2M, DDX1, TSHB, EHD3, MED27, ANXA2, SDSL, SFXN1, GJC2, CALB2, BMI1, RNF113A, OGN, HACD3, CALR, CLSTN1, SEMA3F, ARHGAP23, CDKN1C, PRXL2A, OLFML2B, CADM3, KIF13A, LCAT, STAT1, ALB, TAPBP, ATXN10, TMEM68, PHLDA2, IRF1, MRPS27, NR0B1, OTOA, CHGB, SPINK5, PPP3R1, PRB3, CFD, MXRA7, CPNE1, OPN4, LHB, FLT1, CLU, ACTB, RTN3, TMCC2, FABP5, GLUL, HPGDS, NECAB1, PLEKHB2, RDM1, DTX3, GH1, PEBP4, PSMD9, WDR33, TGM2, FUNDC2, CASP8, BLOC1S5, SPRING1, TSR1, RPS2, TATDN1, LDHA, ACAA2, DTNBP1, ATP6AP2, NKAIN4, NMI, HNRNPA2B1, TOP2A, HTR1B, TM2D2, C1S, AKAP7, RGR, SESTD1, MCU, PODXL, MIB2, DPP10, CIMAP1A, PRRG3, GABRA1, SEMA3C, ELMO2, FZD4, SMAP1, FCGBP, RPE, CSRP2, USO1, HLA-B, HLA-E, JCHAIN, ZNF362, CLEC3B, QSOX1, SUGP2, PEX19, LOXL2, RPE65, COL1A2, CLSTN3, TMEM50B, METAP1D, AGFG1, NT5C2, RBMS2, HCK, CLEC2D, STARD10, KIFC1, COQ6, PCDHGC3, MAPRE2, MAN1C1, EBF3, ARHGAP17, ARL1
Column: 12864_2019_5670_MOESM2_ESM.xlsx-Differentially_Expressed_Genes-Unnamed_5
Caption: metabolism, DEGs were also subject to self-organizing maps (SOMs) analysis. For each of the **2**  Differentially expressed genes (DEGs) and self-organizing maps (SOMs) clusters. A Microsoft excel file containing a single worksheet (“Differentially Expressed Genes”) listing all DEGs that had at least 16 observations, a statistically significant (P ≤ 0.05) line-by-age interaction or main effect of line, and at least a 1.6-fold difference between the lines. For each gene, the SOMs cluster, platform ID, clone ID, clone GenBank accession number, clone name, gene symbol, human protein ID, P-values for the line-by-age interaction or main effect of line, and log2ratio for each age are provided. (XLSX 62 kb)

Genes (20): SEMA3C, PTPRZ1, STAT1, STMN1, AKR1B1, RASD1, POMC, GH1, PRL, OAS3, FSHB, HSPA5, CHGB, SMAD1, CGA, TSHB, ADCY2, GAPDH, DIO2, CALR
Column: 12864_2019_5670_MOESM4_ESM.xlsx-RT-qPCR_primers-Additional_File_4_Primers_used_for_qRT-PCR_analysis
Caption: Software (Applied Biosystems, Foster City, CA) from transcripts annotated in Ensembl chicken genome assembly Galgal**4**  Primer sequences. A Microsoft excel file containing a single worksheet (“RT-qPCR primers”) listing the primers used for RT-qPCR analysis. The gene symbol, full gene name, Ensembl chicken genome assembly Galgal4 transcript ID, forward and reverse primer sequences, and amplicon size are provided for each primer pair. (XLSX 12 kb)

Paper: PMC6482517
